Source: Rummagene, which extracts columns of genes from supplementary tables. Genes are given as human symbols even where the study used another organism, and not in the table's order.

Genes (927): AASDHPPT, ABCA1, ABHD5, ABL1, ABT1, ACADL, ACE, ACKR2, ACKR3, ACLY, ACOT13, ACSL3, ACSL6, ACSS1, ACTA2, ACTC1, ACTN4, ADAM15, ADAM17, ADAMTS6, ADGRE2, ADGRG3, ADH6, ADRA2A, ADTRP, AGK, AGRN, AGT, AIM2, AKAP4, AKT1, ALAS2, ALB, ALG14, ALG5, ALKAL1, ALS2, ALX1, ALX3, AMER1, AMOT, ANAPC1, ANAPC2, ANG, ANKRD13C, ANKRD27, ANKRD28, ANO6, ANXA1, ANXA3, AOC2, AP3S1, APOA2, APOA5, APOBEC1, APOBEC3C, APOBEC3F, APOC3, APOE, APOLD1, ARAF, ARG1, ARHGAP33, ARHGDIA, ARHGEF2, ARHGEF3, ARHGEF6, ARRB1, ASCL1, ASIC2, ASPH, ATAD5, ATF5, ATM, ATMIN, ATN1, ATP11B, ATP1A2, ATP1B3, ATP5MC2, ATP5PF, ATP6AP1, ATP6V0D1, ATP6V1H, ATP7A, ATRIP, AURKB, BAD, BAIAP2L2, BAK1, BARD1, BCL2L1, BDNF, BDP1, BID, BIN1, BMP10, BMP4, BMP7, BMP8A, BOD1, BST1, BST2, BTK, C3, C4BPB, C6orf89, CA7, CALM1, CALY, CAMK2A, CAMK2B, CAMSAP2, CAMSAP3, CARD18, CARD8, CASP3, CASQ2, CATSPER2, CAV1, CAV3, CAVIN3, CBX5, CCDC42, CCK, CCL15, CCL21, CCL5, CCL7, CCM2, CCN2, CCR3, CD209, CD22, CD274, CD28, CD46, CD47, CD55, CD80, CDK16, CDK5R1, CEACAM1, CEACAM6, CENPO, CEP43, CERK, CFAP410, CFC1, CHD7, CHM, CHODL, CHRNA10, CHTOP, CISD1, CLASP2, CLCF1, CLEC16A, CLEC9A, CLN5, CLNS1A, CLSPN, CLTC, CLTCL1, CMKLR1, CNN3, CNOT1, CNOT9, CNR1, CNST, COL1A1, COL28A1, COL4A3, COL6A2, COQ9, COX6B1, CPEB3, CPT1A, CR2, CRK, CRLF1, CRLF3, CRTAC1, CRTC1, CRX, CRY1, CRYM, CSF1, CSNK1E, CSNK2B, CSPG4, CTLA4, CTR9, CTSG, CTSK, CX3CR1, CYB5A, CYBA, CYBB, CYGB, CYP11A1, CYP1A2, CYP7A1, DAB2, DCLK1, DDIT4, DDT, DDX1, DDX6, DEFB104A, DEFB115, DEUP1, DIABLO, DIAPH1, DIAPH2, DLG1, DLG2, DLG4, DLL1, DLL4, DMC1, DMPK, DMXL2, DNA2, DNAJB14, DNM1, DOC2B, DPYSL3, DRC9, DRD2, DTL, DTX1, DYDC1, DYNC1H1, DYNC1I2, DYNLL1, E2F1, E2F4, EBF2, ECM1, EDN1, EDNRA, EEF2, EFNA1, EFNA5, EGF, EGLN1, EGLN3, EHBP1, EHD1, EIF1, EIF2AK1, EIF2AK2, EIF4A3, EIF5, ELANE, ELOVL6, ENG, ENO3, EPB41, EPHA2, EPHA7, EPHB1, EPHB6, EPHX2, EPO, ERBB3, ERBB4, ERCC6, ERLEC1, EVI5L, EXOSC3, EXOSC9, EYA1, EZH2, EZR, FADD, FASTKD3, FBLN1, FBXO31, FBXO32, FBXW11, FBXW7, FBXW8, FCGR2B, FCHSD2, FCRL3, FES, FEZF2, FFAR3, FGF1, FGF10, FGF13, FGF19, FGF5, FGF8, FGF9, FGFR1, FGFR2, FGFR4, FHIP1B, FHOD1, FKBP1A, FLCN, FLI1, FLT3, FLT4, FN1, FOS, FOXA2, FOXD1, FOXP3, FPGS, FRAS1, FSHR, FXYD7, FYCO1, FYN, FZD10, FZD2, G6PC2, GAB2, GABRG1, GAL, GALK2, GAPDHS, GAS6, GATA2, GBP5, GCLC, GCNT3, GDF3, GDF7, GDF9, GDI1, GDI2, GH1, GHRL, GJA1, GLIPR2, GNA15, GNAS, GNPAT, GPER1, GPI, GPR183, GPR35, GRB14, GREM1, GRHL2, GRIN3A, GRM4, GSTM2, GTSE1, H1-10, H1-3, H1-5, H3-3B, H3C10, H3C6, H4C5, HAP1, HCN3, HDAC2, HDAC3, HEPACAM, HES1, HES5, HEXIM2, HIF1A, HIGD1A, HIP1R, HLF, HMGB2, HMGCS1, HMOX1, HPCA, HRAS, HRG, HS3ST1, HS3ST2, HSD17B3, HSD17B8, HSF1, HSP90AA1, HSP90AB1, HSPA14, HSPA1A, HUS1B, HYAL1, IARS1, IBTK, ICAM1, ICOSLG, ID1, IDO1, IFNA10, IFNAR1, IFNG, IFT172, IGF1, IGF1R, IGSF22, IHH, IL11, IL13, IL18, IL18R1, IL1B, IL2, IL20, IL33, IL36A, IL4, IL6, INPP5K, INS, INSIG1, IRAK1, ITGA1, ITGA3, ITGB2, ITPR1, ITPR2, ITSN1, JADE1, JAK2, JUP, KAT2A, KAT6A, KCNA2, KCNC2, KCNE2, KCNG2, KCNK2, KCNMB1, KCNV2, KCTD13, KDELR2, KDM2B, KDM3A, KHK, KIAA0586, KIAA0753, KICS2, KIF5B, KIT, KLC1, KLF15, KLF9, KLHL10, KLHL15, KLHL3, KLK3, KLRK1, KMT2A, KRT34, KRTAP19-5, LAMA5, LARGE2, LARP4, LCE3C, LCMT1, LGALS3, LGALS9, LHB, LHX2, LIF, LILRB4, LIMA1, LIME1, LIMS1, LIN28A, LIN28B, LMOD3, LOXL2, LPAR3, LRP6, LRRTM2, LTA, LURAP1, LYN, MACF1, MAP1LC3A, MAP3K1, MAP4K4, MAP9, MAPK1, MAPK8IP1, MAPRE1, MBD5, MC1R, MCMDC2, MDM2, MED1, MEGF11, MEN1, MESP1, MET, METTL16, METTL3, MFN2, MGAT5, MGAT5B, MIOX, MLKL, MMP12, MMP9, MPHOSPH8, MPV17, MRGPRX2, MRPL33, MTM1, MTNR1B, MTRR, MUC3A, MUL1, MYC, MYDGF, MYH11, MYO3B, MYOZ1, NASP, NBN, NCK1, NCK2, NDUFA8, NECTIN1, NECTIN2, NEK6, NEUROG1, NF2, NGB, NGF, NHEJ1, NIPBL, NKAPL, NKX2-1, NKX2-3, NKX3-1, NLGN1, NLRP3, NMT2, NOP53, NOS3, NOTCH1, NOTCH2, NOX1, NOX4, NPPC, NPR2, NRARP, NRBP2, NSD1, NSMF, NSUN3, NT5E, NTN3, NTRK3, NUDT9, NUMB, NUP133, NUP153, NUP155, NUP43, NUP58, NUS1, ODAD2, ODAD3, OGDH, OPRK1, OR52B2, OR6C3, OR8B12, OSBPL5, OSBPL8, OSM, OXCT1, P2RX2, P2RX7, P4HB, PAF1, PAK1, PAM16, PARD6A, PARL, PARP4, PAWR, PAX8, PAXBP1, PCDH18, PCNA, PCSK1, PDCD10, PDE5A, PDGFRB, PDK4, PDPK1, PDPR, PDXP, PEBP1, PEF1, PEX13, PFKFB2, PFN2, PGAP3, PGLYRP4, PHACTR1, PHACTR4, PHLDB2, PHPT1, PI4K2B, PID1, PIDD1, PIGZ, PIK3C2B, PIP4K2A, PIPOX, PITX2, PLAU, PLEK, PLEKHA1, PLXND1, PML, PNPT1, POM121, POR, POU4F2, PP2D1, PPARG, PPEF2, PPIL3, PPM1A, PPP1R12B, PPP1R1C, PPP1R3D, PPP1R3F, PPP1R9B, PPP2R5A, PPT1, PPWD1, PRAG1, PRKAB2, PRKACA, PRKCA, PRKCD, PRKCZ, PRKD2, PRNP, PROK1, PRPF6, PRR5L, PRXL2C, PSEN1, PSMA1, PSMA6, PSMB3, PSMC3, PSMC4, PSMD10, PSMD3, PSMD4, PSMD5, PSMD6, PSME4, PSMF1, PTGDR, PTGER4, PTGIR, PTGS2, PTH, PTH1R, PTK2B, PTPN11, PTPRC, PTPRN2, PTPRO, PTPRT, PXT1, QPRT, RAB3IP, RAB5C, RAB8A, RAC2, RAD51D, RALA, RANBP17, RARB, RASGRP3, RC3H1, REEP2, RELB, REPS2, REV1, RFK, RGCC, RHBDF1, RHOA, RIPK3, RMI1, RNASE7, RNF10, RNF14, RNF169, RNF38, ROBO2, ROCK2, RPAIN, RPL32, RPS10, RPS19, RPS27A, RPS5, RPS6KB1, RPSA, RRAGC, RRP8, RSAD2, RSL1D1, RTN4, RUNX2, RUVBL1, RWDD1, RYK, S100A9, S1PR4, SAA1, SAFB2, SAMD5, SART1, SART3, SAXO6, SCARB1, SCARB2, SCG2, SCN1B, SCPEP1, SCRIB, SEH1L, SEMA7A, SEMG1, SENP1, SENP6, SERPINB7, SERPINF1, SEZ6, SFRP1, SFXN1, SH2D1B, SH3BP4, SH3RF2, SHANK3, SIK1, SIPA1, SIPA1L3, SIRT1, SIRT2, SIX4, SLC11A2, SLC12A3, SLC17A1, SLC25A20, SLC26A3, SLC31A2, SLC37A4, SLC38A5, SLC38A9, SLC6A20, SLC8A1, SLC8A2, SLF2, SLIT2, SMAD2, SMARCA4, SMC6, SNAI1, SNAI2, SNAPIN, SNX12, SNX6, SNX9, SOCS1, SOCS2, SOCS7, SOS1, SOX11, SOX8, SPP1, SPP2, SRF, SRSF5, SRSF6, ST3GAL3, STAC, STAT2, STAT3, STAU1, STIL, STRADB, STRN3, STX10, STX19, STX1A, STXBP4, SULT1E1, SUPT16H, SUPT6H, SWAP70, SYN2, SYNJ1, SYNPO2, SYT3, SYT7, TAB2, TACC1, TACR3, TACSTD2, TAF1, TAF11, TAF7, TAF8, TAOK2, TAOK3, TARBP2, TARDBP, TAS1R2, TBC1D30, TCAP, TCP1, TERF1, TERF2, TFAP2B, TFAP4, TGFB1, TGFBR1, TH, THBD, THBS1, THOC3, THRA, TIFAB, TIMM10, TIMM50, TIMP3, TIPRL, TIRAP, TJAP1, TLL2, TLR4, TMCO1, TMEM87B, TMOD2, TMOD3, TNF, TNFAIP3, TNFRSF14, TNFRSF21, TNFSF11, TNFSF8, TNIK, TNNI3, TOB1, TONSL, TOR1AIP2, TPCN2, TPR, TPX2, TRAF2, TRAPPC12, TRAPPC3, TRAPPC4, TREM2, TRIM15, TRIM40, TRIM6, TRIM8, TRPM4, TRPV4, TSC1, TSLP, TSPAN33, TUBA1A, TUBG1, TWIST1, TWSG1, TXK, TXN2, UBB, UBE2B, UBXN2A, UBXN2B, UGGT1, ULBP1, UNC5D, UNK, UQCC2, USF1, VAV1, VPS11, VSIG4, WAS, WDFY2, WDR36, WDR48, WEE2, WFDC3, WFS1, WLS, WNT10B, WNT2, WNT4, WNT5A, WWTR1, XBP1, XCL1, XRCC5, YTHDC1, YTHDF2, ZBTB7A, ZC3H12A, ZFP36L1, ZNF335, ZNF365, ZNF385A, ZNF503, ZPR1, ZSWIM5
Column: bt-30-1-98-supple2.xlsx-GO_BP-Unnamed_134

Genes (936): ABCB11, ABHD17A, ABRAXAS1, ACADM, ACER2, ACOT7, ACSL5, ACTL6A, ACTN4, ACTR3C, ACVR1, ACVRL1, ADAR, ADGRA2, ADIPOR1, ADIPOR2, ADRA2C, ADRB2, AEBP1, AFG2A, AGAP3, AGER, AGPAT5, AGTR2, AHSG, AIFM1, AKAP8L, AKT1, ALDH5A1, ALDOA, AMER1, AMOTL1, ANAPC11, ANKRD53, ANO6, ANXA1, ANXA2, AP1G1, APLN, APOA4, AQP1, ARF4, ARG2, ARHGAP35, ARHGDIG, ARHGEF10, ARHGEF16, ARID1A, ARK2C, ARL13B, ARL2BP, ARL6IP1, ARRB1, ARV1, ASAH1, ASB1, ASB10, ASGR1, ASIP, ATAT1, ATG5, ATIC, ATM, ATOH8, ATP1A1, ATP5IF1, ATP6V1F, ATR, ATRN, ATRX, AURKA, B4GALT6, BAG4, BARX1, BATF3, BAX, BBS4, BBS7, BCL10, BCL3, BDNF, BHMT2, BIN1, BIN3, BLM, BMAL2, BMPR1A, BNIP3, BPIFA2, BPTF, BRAF, C1QBP, C1QTNF1, C1QTNF3, C3, C5, CACNA1G, CACNA1H, CACNA1I, CAND1, CAPN3, CAPRIN2, CASR, CAT, CATSPERZ, CAV1, CAV3, CBL, CBR4, CC2D1B, CCL1, CCL16, CCL19, CCL21, CCL24, CCL8, CCN3, CCND1, CCR7, CCT3, CD180, CD207, CD28, CD2AP, CD34, CD38, CD4, CD40LG, CD74, CD84, CD86, CDH1, CDK4, CDK5R1, CDK5RAP3, CDKL5, CDT1, CELSR1, CENPT, CENPU, CEP131, CEP85, CER1, CFLAR, CHEK2, CHMP3, CHMP4B, CHMP7, CHN2, CHST11, CHST7, CHTF18, CHUK, CITED1, CLASP1, CLC, CLN3, CLN8, CLTA, CMKLR1, CNGB3, CNOT11, CNOT6L, CNOT7, CNR2, CNTROB, COG1, COL1A2, COL6A3, COP1, COX4I1, COX4I2, COX6C, COX7B2, CPB2, CPNE9, CPSF1, CRABP2, CRB2, CREB1, CREBBP, CRIPTO, CRISP1, CRK, CRKL, CRLF2, CRX, CRY1, CRY2, CSF1R, CSF2, CSNK1A1, CSNK1A1L, CSNK2A1, CST3, CSTL1, CTC1, CTHRC1, CTNNA3, CTSB, CTSH, CTSL, CUX2, CX3CL1, CXCL12, CXCL8, CYB561, CYB5D2, CYGB, CYLD, CYP1B1, CYP26C1, DAB1, DAB2IP, DAD1, DAG1, DCDC2, DCST1, DDX5, DEFB1, DEFB116, DENND1B, DGKI, DHRS7C, DHX37, DLG1, DLG2, DLG3, DLL1, DLX1, DNAH5, DNASE1L1, DND1, DNM2, DOC2A, DOC2B, DOCK2, DOCK7, DOCK9, DRAXIN, DRD2, DRD3, DTNBP1, DTX3L, DUOXA2, DUS1L, DVL1, DYNC1I1, DYNC1LI1, E2F1, E2F4, ECT2L, EDN1, EDNRA, EEF1A1, EFCAB7, EFNA3, EGFR, EIF5A, EIF6, ELANE, EMILIN1, EMP3, ENHO, ENPEP, EP300, EPB41L1, EPC2, EPHA2, EPHA8, EPHB2, EPM2A, EPS8, ERBIN, ERCC2, EREG, ERN1, EVI5L, EVL, EXOSC10, EXOSC6, EYA2, EZH2, F2, F2R, F2RL3, FAM107A, FAM168A, FAP, FAS, FASTKD2, FAT4, FBLN2, FBN1, FBP1, FBXL3, FBXO22, FBXW7, FCER1G, FERMT1, FFAR2, FGA, FGD1, FGF10, FGF12, FGF2, FGF21, FGF6, FGF9, FGFR1, FGFR2, FGFR4, FGG, FKBP15, FKBP1B, FKBP4, FKTN, FLNA, FOXA1, FOXF2, FOXG1, FOXL1, FOXP1, FPR1, FRMD7, FTO, FXYD6, FZD10, GAA, GAB1, GABARAPL1, GABRG2, GALR2, GALT, GAS6, GATA5, GATM, GBF1, GCGR, GCLM, GDF9, GET4, GH2, GHRL, GJA5, GLP1R, GLRX, GNAI2, GNAT2, GNG2, GPAM, GPLD1, GPR27, GPRC5B, GREM1, GSK3B, GSTT2B, GTF2I, H1-4, H2AC25, H2BC13, H3C11, H3C2, H4C13, HAAO, HAMP, HCK, HCLS1, HELZ2, HES1, HGF, HHIP, HKDC1, HLX, HMGA2, HMGCS1, HMOX1, HMSD, HNF4A, HNRNPA1, HOXA2, HRAS, HRC, HRH1, HS3ST1, HSD17B10, HSD17B2, HSF1, HSP90B1, HSPA13, HSPA1B, HSPA2, HSPA5, HTR1A, HTR1B, HYAL2, IBSP, ID2, IDE, IDO1, IER5, IFI6, IFNA13, IFNAR2, IFT54, IGF1, IGF1R, IGF2, IGSF1, IGSF9B, IK, IL10, IL12B, IL16, IL17B, IL1A, IL26, IL34, IL4, IL6, ILK, ING4, INPP5D, INPP5E, INS, IP6K2, IQGAP1, IQGAP3, IRAK3, IREB2, IRS2, ISYNA1, ITGA2, ITGA4, ITGB7, ITPR2, JAM3, JCAD, JMJD6, JPH4, JRK, KALRN, KANK1, KANK2, KANK4, KARS1, KCNA3, KCNA5, KCNG2, KCNIP4, KCNK2, KCNN2, KCNU1, KDELR3, KDM4A, KHDC4, KIF11, KIF13B, KIFAP3, KIT, KITLG, KLC1, KLF15, KLHL20, KLK8, KNL1, KRAS, KRT35, KRTAP19-6, KRTAP8-1, KRTCAP2, LAMA5, LARP1, LBH, LCE3E, LEF1, LGALS3, LGALS9, LHX3, LHX5, LIF, LILRA4, LIMS2, LINGO1, LMO3, LMX1A, LNPK, LRG1, LRP1, LRP5, LRRC52, LRRK2, LRRN3, LST1, LTF, LUZP1, LY86, MACF1, MACROH2A1, MAD2L1, MAGI2, MAP1S, MAP3K15, MAP3K21, MAPK1, MAPK12, MAPK14, MAPK3, MAPK8IP1, MAPK9, MAST4, MBTPS2, MCOLN2, MECR, MEF2C, MEIKIN, MFAP4, MFHAS1, MGRN1, MINDY1, MIXL1, MLLT6, MMD, MMP14, MMP2, MMUT, MNAT1, MOGAT1, MORC2, MPV17L2, MRPL19, MRPL24, MSH6, MT3, MTHFD1L, MTIF2, MTMR9, MTRF1, MUC20, MUC4, MYH6, MYL2, MYOD1, MZB1, NAPEPLD, NBN, NCK1, NCKAP1, NCKAP5L, NCOA3, NCSTN, NDFIP1, NDUFA12, NDUFA9, NDUFB11, NECTIN2, NEDD4, NEK10, NEK11, NEK7, NFRKB, NGEF, NGFR, NIBAN2, NKX3-1, NKX6-1, NLRP12, NLRP2B, NMRK2, NNT, NOS1AP, NOTCH1, NOTCH3, NPAS4, NPFF, NPHP4, NPIPA1, NPR2, NPY2R, NR1D1, NR1H4, NR2E1, NR2F2, NR5A2, NRG1, NSF, NTF3, NTSR1, NUP93, NXF3, OBSL1, OC90, ODAD3, ODF4, OGDH, OPA1, OPN4, OPRM1, OR2T6, OR4C3, OR6C74, OR8G5, OSBPL8, OSR1, OTUD4, OTX1, OXT, OXTR, P2RX6, P2RX7, P2RY1, PAF1, PAK1, PAK2, PAK3, PAK5, PAX2, PCSK5, PDE5A, PDGFC, PDGFD, PDHA1, PELI1, PER2, PF4, PFKL, PGAM5, PHACTR2, PHF8, PHIP, PHYH, PIH1D1, PIK3C2G, PIK3R1, PIK3R4, PIM2, PINK1, PIP5K1C, PIRT, PKD2, PLA2G1B, PLCB1, PLEK, PLEKHG5, PLK3, PLXND1, PMAIP1, PNLIPRP2, PNPLA3, PNPO, POLDIP2, POR, POT1, POU4F1, POU4F2, POU4F3, PPIA, PPM1B, PPM1K, PPP1R16B, PPP1R3E, PPP2CA, PPP2R5B, PPP6C, PPT1, PRELID1, PREX1, PREX2, PRKAA1, PRKAG1, PRKAG3, PRKCE, PRKN, PSEN1, PSEN2, PSMA2, PSMA7, PSMB4, PSMC3, PSMC4, PSMC5, PSMD10, PSMD11, PSMD4, PSMD5, PSMD7, PSPH, PTBP2, PTEN, PTGDR2, PTGER2, PTK2, PTPN1, PYCARD, PYDC1, RAB11A, RAB3B, RAB3C, RAB3GAP1, RAB7A, RAC1, RAC2, RAF1, RALB, RAP1A, RARG, RARRES2, RBM19, RC3H1, RCAN1, RCAN3, RCC2, RCN3, RELA, RELN, REST, RGS2, RGS5, RHOBTB1, RIOK2, RNASE10, RNF34, ROBO4, RPA2, RPL34, RPS11, RPS20, RPS27A, RPS6, RPS6KA5, RPSA, RPUSD3, RRAS2, RRM2B, RTF2, RTN4R, RTN4RL1, RUFY3, RYBP, RYK, RYR1, S1PR1, SAMD4A, SARM1, SARNP, SART3, SCFD1, SCRIB, SCRT2, SDCCAG8, SELENOK, SELENOS, SELENOT, SEMA4C, SEMA6D, SEMA7A, SEMG1, SEMG2, SENP3, SERPINF1, SERPINF2, SESN2, SETD2, SF3A3, SFRP1, SFRP2, SFXN5, SGPP2, SH2B1, SH3GL1, SH3RF2, SHANK2, SHLD1, SIX3, SKI, SLC12A4, SLC16A10, SLC23A2, SLC25A38, SLC30A10, SLC34A1, SLC39A12, SLC6A19, SLC8A3, SLC9A1, SLC9A8, SLIT2, SLITRK5, SMAD3, SMAD5, SMARCB1, SMC3, SMG7, SMO, SMPD3, SMYD1, SNAI2, SNX10, SOBP, SOCS1, SOCS5, SOCS7, SORT1, SOX2, SOX8, SPAAR, SPIDR, SPINT1, SPIRE1, SPN, SPP1, SPTBN4, SPX, SRSF6, SRSF7, SSBP3, SSX2IP, ST8SIA5, STAC2, STAR, STAT5B, STK39, STMN1, STMN3, STN1, STOML2, STX16, STX3, SULT1A2, SUMO1, SUV39H1, SVBP, SYK, SYN3, SYP, SYT2, TAF12, TAF9, TAOK1, TAOK2, TARBP2, TARDBP, TBXA2R, TCAF2, TCP1, TDG, TDP1, TERF2IP, TFDP1, TFE3, TGFB1, TH, THEM4, THRB, THY1, TIAM1, TIGAR, TIMELESS, TIMM9, TJP2, TLN2, TMBIM1, TMEM38B, TMOD2, TMSB15A, TNFAIP6, TNFRSF13B, TNFRSF13C, TNFSF11, TNFSF4, TNKS2, TNNC2, TNNT2, TP53, TP73, TRADD, TRAF6, TREM2, TRIM27, TRIM6, TRPC5, TRPM4, TSPAN6, TSPY1, TTC39B, TTN, TUSC2, TYMS, UBA52, UBASH3B, UBB, UBE2J1, UBE2J2, UBL4B, UBQLN2, UBXN1, UBXN2B, UCP1, UFM1, ULK1, USP7, VANGL1, VASN, VAV2, VAX2, VDAC2, VIP, VPS4A, VPS4B, VSX1, VWA2, WIPF1, WNT16, WNT4, WNT5A, WT1, WWC1, XRCC2, XRCC3, XRCC6, XRN2, ZAP70, ZBTB7A, ZBTB7B, ZC3H12A, ZFAND6, ZFHX2, ZFHX3, ZFPM1, ZMYND15, ZNF207, ZNF593, ZPBP2, ZSWIM6, ZSWIM8, ZW10
Column: bt-30-1-98-supple2.xlsx-GO_BP-Unnamed_135

Genes (904): ABCA1, ABCA12, ABCC8, ABCD2, ABCG1, ABCG2, ACADS, ACADVL, ACAN, ACAT2, ACSM1, ACTA2, ACTN3, ADCY10, ADCY9, ADCYAP1, ADCYAP1R1, ADH7, ADIPOQ, ADNP, ADRB2, AGPAT3, AGTPBP1, AGTR2, AHSG, AJAP1, AKAP13, AKR7A3, AKT1, ALAD, ALDH1A2, ALG2, ALG6, ALX1, AMBRA1, ANAPC15, ANAPC2, ANAPC4, ANK2, ANKIB1, ANO6, ANXA3, ANXA6, AP1G1, AP2A2, APLP2, APOB, APP, APPL2, AQP2, ARAP1, ARFGAP1, ARHGAP6, ARHGEF12, ARHGEF19, ARHGEF2, ARID4B, ARRB1, ARRB2, ASGR2, ASIP, ASS1, ASXL2, ATP11A, ATP2B4, ATP5MC3, ATP5PO, ATP6V0E2, AUNIP, AVP, AZIN2, B4GALT5, BAAT, BACE1, BAD, BAG5, BAIAP3, BCL2, BDNF, BEND6, BHMT, BICD2, BIN1, BLTP1, BMP4, BMPER, BMPR1B, BMPR2, BRAT1, BRD7, BRK1, BTG1, BTRC, BUB3, C1QTNF2, C6, CACNA1H, CACUL1, CALHM1, CALM1, CALM2, CAPZA3, CARD16, CASP3, CASQ1, CASS4, CAV1, CAV3, CAVIN3, CAVIN4, CBFA2T3, CBLC, CBLN1, CBX5, CCDC63, CCL11, CCL17, CCL2, CCL25, CCNE1, CCR8, CCT5, CD2, CD274, CD2AP, CD36, CD38, CD40, CD44, CD83, CDK5RAP2, CENPN, CFLAR, CHD7, CHMP1A, CHRM1, CHST11, CIRBP, CLCF1, CLDN18, CLEC4G, CLN5, CLN6, CLTA, CLTB, CLU, CNGB1, CNOT3, COL20A1, COL2A1, COL7A1, COLQ, COX5B, COX7A1, COX7A2L, CRABP2, CRACR2A, CRCP, CREB1, CREBRF, CRHR1, CRISP1, CRKL, CRLF3, CRP, CRTC1, CRYAA, CSF2, CSGALNACT1, CSNK2A2, CTDNEP1, CTH, CTNNB1, CTSH, CTSS, CTSZ, CX3CR1, CXCL10, CXCL12, CXXC1, CYBA, CYFIP1, CYP11B1, CYP1A1, CYP2A6, DAAM1, DAPK1, DAZ4, DBF4B, DBP, DCANP1, DCTN1, DDIT3, DDIT4, DDOST, DDX1, DEFA1B, DEFB104A, DEFB119, DERL2, DHX9, DIS3L2, DIXDC1, DLG1, DLG3, DLG4, DLX2, DMD, DMRTC2, DNAH8, DNAJB2, DNAJC10, DNAJC13, DNASE1L2, DNM3, DOC2A, DOT1L, DPH3, DPP4, DPP6, DPY19L3, DRC4, DRD3, DRD4, DTL, DTNBP1, DTX3L, DVL2, DYNC1H1, DYNC1I2, DYRK3, E2F6, EDEM1, EEF1A2, EEF2, EFNA1, EFNB2, EGLN1, EHMT1, EIF2AK1, ELANE, ELK3, ENPP1, ENTR1, EP300, EPAS1, EPB41L2, EPDR1, EPHA2, EPHB1, EPHB3, EPHX1, EPS15, EREG, ERLEC1, ERO1A, ESRRB, EXOC3L1, EXOSC6, EYA3, EZH2, F2R, F2RL1, FADD, FAF1, FAM110C, FBLN1, FBXL20, FBXL7, FBXO45, FBXO9, FCGR1A, FCGR2B, FEZF2, FGB, FGF10, FGF11, FGF13, FGF14, FGF3, FGF7, FGFR1, FGR, FHL1, FHL2, FKBP1A, FMR1, FNDC3A, FOSL1, FOXA1, FOXA2, FOXP1, FPR1, FRG1, FSCN1, FSHB, FXYD4, FYN, FZD1, GABRG3, GATA3, GBA1, GCHFR, GCK, GDE1, GDI1, GDNF, GEMIN2, GET4, GFAP, GHR, GHRL, GK5, GLRA1, GLRX2, GLUD1, GMDS, GNAO1, GNB1, GNMT, GNPAT, GOSR2, GPAA1, GPD1L, GPER1, GPR171, GPR68, GPS2, GPX1, GRB2, GREB1L, GSC, GSK3A, GSN, GSTO1, GSX1, GTF2H5, H1-5, H2AB2, H2BC15, H3C8, H4C1, H4C14, HACD3, HAO2, HAUS3, HCLS1, HDAC1, HECW1, HHIP, HIF1A, HIGD1A, HIP1R, HIRA, HLA-DMB, HMGA2, HMGCR, HMOX1, HNMT, HNRNPA2B1, HOXA3, HRH2, HRNR, HSD17B4, HSPD1, HTR1B, HTR3A, HTRA2, HYAL2, ICOS, IDE, IFI16, IFNA14, IFNB1, IFNG, IFT20, IFT54, IGF1, IGF2, IGSF9B, IKBKG, IL10, IL12B, IL12RB1, IL1A, IL1B, IL21, IL27RA, IL4I1, IL4R, ILK, INCENP, INSIG2, IRAK3, IRF1, IRF3, IRF6, IRS2, ITGA3, ITGA5, ITGB2, ITGB5, ITM2C, ITPKB, ITPR3, JAGN1, KCNA4, KCND2, KCNG3, KCNJ11, KCNQ1, KCTD11, KDELR2, KDM2B, KDM6B, KIF25, KIFC1, KIT, KL, KLF5, KLF6, KLHL15, KPNB1, KRT26, KRTAP11-1, KRTAP19-7, L1CAM, LACRT, LAMB2, LANCL2, LCN6, LGR6, LIF, LIG4, LIMCH1, LMO4, LPAR3, LRP1, LRP4, LTB4R, LTF, LZTS1, MAB21L1, MACROD2, MACROH2A1, MAG, MAGEA3, MAP1LC3B2, MAP3K12, MAP4K4, MAPK11, MAPK14, MAPK3, MAPK7, MAPKAPK2, MAPRE1, MAVS, MAX, MDFI, MECOM, MED1, MEF2D, METTL21C, MEX3D, MFGE8, MGLL, MGMT, MIA3, MITF, MLKL, MLYCD, MORF4L2, MPV17L, MRAP2, MRAS, MRM2, MRPL19, MSGN1, MTFR1L, MTHFR, MUC20, MUC5AC, MUCL1, MUS81, MX2, MYC, MYH14, MYOD1, MYSM1, NAA50, NACC2, NADSYN1, NAGLU, NANS, NARS1, NCBP1, NCBP2, NCKIPSD, NCOA3, NDFIP1, NDP, NDUFA10, NEDD4L, NEK10, NEK2, NEURL1, NEUROG1, NINL, NIPBL, NIPSNAP2, NKX2-1, NLRC3, NLRP1, NMD3, NME1, NNAT, NODAL, NONO, NOTCH4, NQO2, NR0B1, NR1H2, NR2E1, NR2F2, NR5A1, NRARP, NRP1, NRP2, NSFL1C, NSUN4, NTRK2, NUDT11, NUMA1, NUP58, NXF2, OPA1, OPHN1, OR10G8, OR13F1, OR1L4, OR2M5, OR4S1, OR6C3, OSBPL10, OSGEPL1, OXCT1, OXTR, P2RX1, P2RY1, P2RY2, PADI2, PAFAH1B1, PAK3, PARP10, PAX2, PAX7, PCBP2, PCID2, PCSK2, PCSK4, PDCD10, PDCD5, PDE2A, PDGFD, PDHA2, PDK3, PDS5A, PDXP, PDZK1, PEBP1, PECR, PER2, PGF, PGK1, PGLYRP1, PHF19, PHLDB2, PI4K2A, PID1, PIF1, PIH1D1, PIK3C2A, PIK3C3, PIK3CA, PIK3R2, PIK3R4, PIK3R5, PIK3R6, PINK1, PIP4K2C, PITPNM1, PKD2L1, PKP2, PLA2G12A, PLA2G2A, PLAC8, PLCE1, PLEKHG1, PLK5, PLXNB2, PMPCB, PP2D1, PPARA, PPARD, PPIB, PPM1E, PPP1R11, PPP1R15B, PPP1R26, PPP1R35, PPP1R3B, PPP2CB, PPP2R5C, PPT1, PRCP, PRDX1, PRDX2, PRICKLE1, PRKAA1, PRKAA2, PRKCA, PRKCZ, PRKDC, PRKN, PRL, PSEN1, PSMA1, PSMA3, PSMB1, PSMB11, PSMB5, PSMC4, PSMC5, PSMC6, PSMD10, PSMD12, PSMD5, PSMD6, PSMD7, PSME3, PTAFR, PTEN, PTGER4, PTGS2, PTH, PTN, PTPN2, PTPN20, PTPN3, PTPN6, PTPRK, PTPRT, PTS, PWP2, PYCARD, QTRT2, RAB11A, RAB11FIP4, RAB23, RAB26, RAB30, RAB5A, RAC1, RAP1A, RAP1B, RAPGEF2, RASGRP4, RBM25, RBM8A, RBP4, RDH10, RELN, RET, RFLNB, RGS2, RGS8, RGS9BP, RHBDD1, RHBDD3, RHOT1, RIMS1, RIPOR2, RIT2, RMI2, RND2, RNF145, RNF183, RNF217, RNF40, ROCK1, ROGDI, RPL13A, RPL35A, RPS12, RPS21, RPS3, RPS6KB1, RPS7, RPUSD4, RUFY3, RWDD1, RXRA, RYR2, S1PR3, SAR1A, SASH1, SBK1, SCAP, SCD5, SCRIB, SDCBP, SDHAF2, SDK2, SELENOT, SEMA3F, SEMA3G, SEMA4A, SERP1, SERPINB1, SERPINB3, SERPINB9, SERPINC1, SERPINF2, SETD1A, SETMAR, SF3B3, SFRP1, SFTPD, SGSM3, SGTA, SH3GL2, SH3RF1, SHH, SHISA2, SHISA8, SHKBP1, SIRT2, SKI, SLC10A6, SLC13A4, SLC20A1, SLC23A1, SLC25A1, SLC35B3, SLC37A3, SLC39A10, SLC6A15, SLC7A7, SLIT2, SLIT3, SLX1A, SLX1B, SMAD1, SMAD4, SMAD7, SMCR8, SMG1, SMOC2, SMPD3, SNAP23, SNAP25, SNCA, SOCS5, SOD1, SOSTDC1, SOX13, SOX4, SPACA6, SPATA32, SPHK1, SPIDR, SPINDOC, SPN, SPRED1, SPTA1, SPTBN4, SRC, SRF, SRSF11, SRSF7, ST3GAL2, STARD5, STAT1, STAT5B, STX10, STX2, STX4, STX7, STXBP5L, SULT1A1, SUPT20H, SUPT4H1, SUV39H2, SYK, SYNGAP1, SYT1, SYT10, SYT12, SZT2, TAB2, TAC4, TAF10, TAF13, TAL1, TBXT, TCIM, TCTN1, TEFM, TEK, TET3, TFDP2, TGFB1, TGFB1I1, THOC5, THRA, TIMM8B, TLR1, TLR8, TMBIM6, TMC1, TMED1, TMED2, TMEM119, TMEM175, TMEM38B, TNF, TNFRSF14, TNFRSF18, TNFRSF1A, TNFRSF25, TNFRSF4, TNKS, TNKS2, TNNC1, TNNC2, TP53BP2, TP53INP1, TP63, TPM1, TPPP3, TPR, TRAF4, TRIB3, TRIM27, TRIM32, TRIM46, TRIM6, TRPC1, TRPC3, TRPM4, TRPV4, TSC1, TSKU, TSPYL1, TUB, TUBB2B, TWIST1, UBB, UBE2D4, UBE2K, UBQLN1, UBR2, UCHL1, UCN, UCN2, UCP2, UFL1, UMODL1, UNC13C, USP47, VAMP8, VCL, VEGFA, VEGFD, VIP, VIRMA, VPS4A, VPS52, VRK3, WAC, WDR24, WFIKKN1, WFS1, WIPI2, WNK3, WNT1, WNT2B, WNT5A, WNT6, XK, XPO4, YBEY, YES1, ZBTB1, ZBTB16, ZBTB46, ZBTB7C, ZFAND6, ZFP36L2, ZFYVE27, ZNF268, ZNF502, ZPR1, ZW10
Column: bt-30-1-98-supple2.xlsx-GO_BP-Unnamed_136

Genes (898): ABCD1, ACADL, ACADSB, ACE2, ACOD1, ACSL3, ACSS2, ACTN2, ACTR10, ADA2, ADCY4, ADCY8, ADCY9, ADCYAP1, ADGRB1, ADGRG1, ADIPOQ, ADNP2, ADRA1B, ADRB2, AGER, AGPAT4, AIF1, AIG1, AKAP13, AKAP6, AKT1, ALDH1A3, ALOX15, AMER1, ANGPTL3, ANK3, ANO6, ANXA2, AOC1, AP2A1, AP2B1, AP3D1, APAF1, APLP1, APOA1, APOA5, APOE, AQP3, AR, ARC, ARFGEF3, ARHGAP4, ARHGEF11, ARHGEF2, ARID1A, ARK2C, ARL2, ARVCF, ASCL1, ASIC1, ASIC2, ASPG, ASPM, ASTL, ATF2, ATF4, ATG5, ATP13A2, ATP1A2, ATP5F1A, ATP6V0D2, ATP6V1A, ATP6V1G1, ATRAID, AURKB, AVPR1A, B3GALNT2, B4GALT1, B4GALT7, BAIAP2L1, BAK1, BAX, BBS7, BCCIP, BCL10, BCL11A, BCL6, BCR, BDKRB1, BECN1, BID, BLM, BMP2, BMP7, BMPR2, BPIFB1, BRSK1, BRSK2, BTBD3, BTG2, BUB3, C14orf39, C1QTNF12, C7, CACNA1G, CACUL1, CALM3, CALR, CARD8, CARTPT, CASK, CATSPER1, CAV1, CAV2, CAV3, CBLB, CBX8, CCL13, CCL18, CCL19, CCL28, CCL3, CCNB1, CCND1, CCSAP, CCT3, CD160, CD19, CD27, CD40, CD74, CD81, CDH26, CDK11B, CDK5RAP3, CDT1, CENPS, CENPT, CEP131, CEP164, CEP97, CFB, CHAF1B, CHMP2A, CIAPIN1, CINP, CISH, CITED1, CLASP1, CLCF1, CLIC4, CLNS1A, CLSTN2, CLTC, CLU, CNOT3, CNOT4, CNTD1, CNTROB, COL12A1, COL3A1, COMT, COQ2, COQ3, COQ9, CORO1B, COX7A2, CPLX3, CRACR2A, CRB2, CRH, CRIPTO, CRK, CRY2, CRYAB, CRYBA1, CSF1, CSNK2A1, CST3, CST9L, CTC1, CTR9, CTSH, CTSL, CTSS, CTSW, CUX1, CX3CL1, CX3CR1, CYBA, CYBB, CYP11B2, CYP1A2, CYP2A7, DCHS1, DCLK2, DCLRE1B, DDB1, DDX1, DDX17, DDX3X, DEFA1, DEFB1, DEFB121, DET1, DGAT1, DGKI, DIAPH1, DLG4, DLG5, DMTN, DNAAF4, DNAI1, DNASE1L3, DNLZ, DNM2, DONSON, DRD1, DRD5, DSE, DUSP10, DUSP19, DVL3, DYNC1H1, DYNC1LI2, DYRK1A, DZIP1, E2F1, E2F7, E4F1, EDN1, EFNA1, EFNA3, EFNB1, EGF, EID3, EIF1, EIF2S3B, ELANE, ELAVL1, ELK4, ELOVL1, ELOVL3, ELOVL7, EME2, ENPP4, ENTPD5, EPB42, EPC1, EPHA1, EPHB2, EPHB4, EPHX2, ERBB2, ERC2, EREG, ESRP2, ETNK1, EXOSC6, EYA1, EZH1, EZH2, F2, F2RL1, FAF1, FASLG, FBXL16, FBXL20, FBXO21, FBXO4, FBXO40, FBXO6, FDX1, FES, FGF12, FGF18, FGF2, FGF21, FGF4, FGF8, FGFR1, FGFR2, FGFRL1, FHOD1, FIGNL1, FIS1, FKBP1A, FLVCR1, FMR1, FN1, FOS, FOXC1, FOXE1, FOXL1, FOXN1, FOXP3, FPR2, FSD1, FZD3, FZD4, FZD6, FZD9, GABRP, GALR1, GAR1, GAS6, GATA3, GBA1, GCC2, GCK, GCKR, GCNT4, GDAP1, GDF5, GDPD2, GEM, GFAP, GFRAL, GHRHR, GHRL, GJA1, GJB6, GLI3, GLUL, GMPR, GNAI2, GNAO1, GNG3, GOLGA2, GPM6A, GPR139, GPR27, GPR88, GPX1, GRAMD4, GRIA1, GRN, GRP, GSK3A, GSTP1, GSX2, GTF2B, GUCA1C, GZF1, H1-6, H1-8, H2AB1, H2BC14, H3C12, H4C4, HABP4, HAVCR2, HCAR2, HCK, HDAC1, HEG1, HERC5, HERPUD1, HIF1A, HKDC1, HLA-DOA, HLA-E, HLA-F, HMGA2, HMGN1, HNF4A, HNMT, HNRNPA1, HNRNPC, HNRNPU, HOXA4, HPCA, HSPA1L, HSPA5, HSPE1, HTR2A, HYAL2, ID1, IFNA16, IFNL1, IFT27, IFT57, IFT88, IGF1, IGF2, IGFBP2, IHO1, IKZF3, IL10, IL10RA, IL1B, IL23A, IL23R, IL33, ILK, ING2, INS, INTS1, IRF2BP2, IRF4, IRGM, ISL1, ITGA7, ITIH6, ITPKA, ITSN1, JAG1, JAK3, JMJD6, JUN, JUP, KALRN, KASH5, KCNA1, KCNA5, KCNK2, KCNS1, KCNS3, KDELR3, KDM1A, KDM6A, KIF25, KLB, KLHL10, KMO, KMT2B, KNDC1, KRAS, KRT16, KRT81, KRTAP12-2, KRTAP19-1, KRTAP20-1, L3MBTL3, LHX1, LIF, LILRA5, LMO3, LMTK2, LMX1B, LOC102724971, LRP4, LRRK2, LZTS2, LZTS3, M1AP, MAFF, MAGI2, MALSU1, MAP1LC3A, MAP2K5, MAP3K20, MAP3K3, MAPK3, MAPKAPK2, MAPKAPK5, MAPRE3, MAPT, MARK2, MBP, MC3R, MCOLN2, MDM2, MEF2C, MEIS1, METTL8, MFF, MFSD2A, MID1IP1, MIMS2, MIXL1, MKKS, MKNK2, MMP14, MMRN2, MOV10, MPC1L, MPC2, MPI, MPV17L, MRAP2, MTCL2, MTERF1, MTMR2, MTNR1B, MTRR, MUC17, MUC6, MVB12A, MYC, MYCBP2, MYO19, MYO1A, MYO7A, MYOG, MZB1, NABP2, NAIP, NAPG, NCKAP1L, NDC1, NDRG2, NDUFA12, NDUFAB1, NEDD4L, NEXMIF, NFAM1, NFE2, NFKB1, NFKBIZ, NGF, NKAP, NKX2-3, NLRP1, NLRP12, NLRP7, NMB, NME2, NOC2L, NOLC1, NONO, NOP14, NOP53, NOS3, NPAS2, NPEPPS, NR1H2, NR2C1, NR2E1, NR4A3, NR5A1, NRK, NRP1, NSD2, NTF4, NTN5, NUDT15, NUDT19, NUP153, NUP155, NUP62, NUS1, NUSAP1, NXT2, OPRL1, OR10G9, OR2M3, OR2T6, OR51F1, OR52B2, OSBPL8, OSM, OTOP1, OTX2, OXT, P2RX3, P2RY1, P2RY4, PADI2, PAFAH1B1, PAK1, PALM, PANK4, PAQR3, PARD3, PARD6G, PARP1, PAX1, PAX6, PCID2, PCM1, PCNA, PDE3A, PDGFRB, PDHB, PDK1, PDPK1, PFN1, PGLYRP1, PHB1, PHC2, PICK1, PIDD1, PIGN, PIGS, PIK3AP1, PIK3C2A, PIK3C2B, PIK3CA, PIK3R5, PIN1, PIP5K1A, PIWIL2, PKLR, PLA2G12A, PLA2G1B, PLA2G4A, PLA2G5, PLA2G6, PLCH1, PLCZ1, PLEKHG4, PLOD3, PMF1, PML, PNKD, PNP, POGLUT1, POGLUT3, POM121, POU1F1, POU4F1, PPARA, PPBP, PPFIA2, PPID, PPME1, PPP1R12A, PPP1R14B, PPP2R5D, PPP3CA, PRDM16, PRDM8, PRDM9, PRDX2, PRELID1, PRICKLE1, PRKAA1, PRKACA, PRKAG2, PRKCA, PRKCH, PRKN, PRLR, PROM1, PROX1, PRTN3, PSMA2, PSMA4, PSMB2, PSMB6, PSMC1, PSMC5, PSMC6, PSMD1, PSMD13, PSMD7, PSMD8, PSME4, PSMG1, PTAFR, PTEN, PTGDR, PTGDS, PTGFR, PTGR1, PTGS2, PTH, PTH1R, PTK2B, PTK6, PTPN1, PTPN2, PTPN22, PTPN6, PTPRC, PTPRN, PUM1, PWP1, PYGO1, QDPR, QKI, RAB29, RAB8B, RAE1, RAG1, RALY, RANBP17, RANBP6, RAP1B, RARA, RASA1, RASA3, RASSF2, RBPJ, RELA, REN, REST, RFFL, RGPD3, RGS4, RHEX, RHNO1, RHOXF1, RILPL1, RIMBP3, RIMS1, RIPK1, RNASEL, RND2, RNF139, RNF217, RNF31, ROCK2, ROMO1, RPGRIP1L, RPL37, RPS13, RPS19, RPS23, RPS8, RPSA, RPTOR, RSAD2, RTN4, RYR3, S1PR3, SCARB1, SCEL, SDK1, SEC16B, SEMA3D, SEMA4A, SEMA4C, SEMA4G, SEMA6A, SERPINA3, SERPINB3, SETDB1, SF3B1, SFRP2, SGMS1, SGTB, SHH, SHISA6, SHOX2, SHPK, SIRT1, SIX3, SIX4, SLC20A2, SLC24A1, SLC26A9, SLC2A1, SLC30A10, SLC35H1, SLC38A7, SLC39A1, SLC44A1, SLC4A5, SLC51A, SLC6A3, SLC7A6, SLC7A8, SLFN14, SLITRK4, SMAD3, SMAD7, SMAP1, SMC1A, SMCHD1, SMURF2, SNAI2, SNCA, SNW1, SOCS2, SOCS4, SOCS5, SOD2, SOX4, SPAAR, SPG11, SPP1, SPTAN1, SPTBN1, SPX, SRC, SRF, SRGAP2, SRGN, SRI, SRPX, SRR, SRSF9, SSB, SSX2IP, STAT2, STAT5B, STC1, STK11IP, STK24, STOML2, STRC, STX1B, STX7, STXBP1, STXBP2, STXBP5L, SULF2, SULT1A3, SUN2, SUPT5H, SUZ12, SWAP70, SYK, SYNGAP1, SYT4, SZT2, TACSTD2, TAF11, TAF9B, TAL1, TAOK3, TBP, TBX21, TBX3, TBXT, TCAF2, TCAP, TCF3, TCL1B, TEX15, TFAP2A, TFAP4, TGFB1, TGFB2, TGFB3, THBS1, THRAP3, TICRR, TIPRL, TLE3, TLR2, TMC2, TMED10, TMEM161A, TMOD4, TMSB4Y, TNC, TNFRSF1A, TNFRSF1B, TNNC1, TNNI1, TNP1, TNRC6B, TP73, TRABD2A, TRH, TRIM36, TRPC3, TRPM2, TRPM7, TRPV2, TSPAN15, TSPO, TTN, TUBA1A, TUBGCP2, TYMS, UBA6, UBASH3B, UBC, UBE2O, UBXN1, UCN, UCP3, UFL1, UGT1A1, USP46, VASH1, VCAM1, VEGFA, VMA22, VPS35, VPS37D, VRK2, VWF, WDR1, WDR6, WEE2, WFDC12, WHAMM, WHRN, WNT10B, WNT2, WNT3A, WNT4, WNT5A, WNT9A, WNT9B, WT1, XBP1, XCL1, XRCC3, YBX3, YWHAE, ZDHHC13, ZFAND2A, ZFPM1, ZMYND8, ZNF219, ZNF497
Column: bt-30-1-98-supple2.xlsx-GO_BP-Unnamed_137

Paper: PMC8724844 (part 59 of 138)
